Paper: PMC9741990
Gene lists read by software from the paper's tables and supplementary files (Rummagene). Names were converted to human gene symbols, whatever the organism studied; row order is not kept.

Column: CAM4-11-4721.pdf-4-Unnamed_1
Genes (15): POU2AF2, ABCG5, SLC35G2, GBP5, APCS, DCAF4L1, CASP8, C5orf58, UGT1A6, FCER1G, FBXL22, SMAD2, SNX7, F2RL2, MYBPHL
